Paper: PMC8083113
Gene lists read by software from the paper's tables and supplementary files (Rummagene). Names were converted to human gene symbols, whatever the organism studied; row order is not kept.

Column: v1.xml-Table_3-Gene_Symbol
Genes (36): AGRN, CCNB1, CCNDBP1, CHST14, CIAPIN1, CSDE1, CST3, DDR1, DSP, DTX3L, DYNLT1, EDF1, LAMB1, LTV1, MAGED1, MGMT, NABP2, NSMCE2, PHLDB1, PLK1, PLOD2, POLD4, PRDM16, PRRC2B, SDF4, SERF2, SHPRH, SPINT1, STAT2, STAT3, TMPRSS4, TP53BP2, UBE2T, USP8, WDFY4, ZFP91

Column: v1.xml-Table_4-Gene_Symbol
Genes (18): ABCB6, AFF1, AKR1C2, ARX, BACH1, DNAJB9, ECM1, EPHB3, GDF15, HMGCR, IL33R, JUN, MPV17, RHOB, RND3, SYNC, UGCG, ZNF430
